Paper: PMC10786875 (part 2 of 3)
Source: Rummagene, which extracts columns of genes from supplementary tables. Genes are given as human symbols even where the study used another organism, and not in the table's order.

Column: 41467_2023_42762_MOESM5_ESM.xlsx-Supp_Data_10-Supplementary_Data_10_Myeloid_cell_metaprogram_genes
Caption: differentially expressed genes and visualized them with Uniform Manifold Approximation and Projection (UMAP) (Fig. **1**)  Supplementary Data 1-16
Genes (98): ABI3 ADGRG1 ANAPC11 ANKRD22 APOC2 BCAP31 BHLHE41 BIN1 BLOC1S1 BRK1 C12orf75 CAPG CCL2 CCND1 CD276 CD59 CKB CORO1A CX3CR1 CYFIP1 CYTL1 DAD1 DHRS7 DNASE2 DNPH1 ENG FCGBP FCGR1A FKBP1A FSCN1 GNG10 GNG7 GPN3 GYPC HAMP HCST HPGDS HTRA1 IGSF6 IKZF1 ITM2C LAMTOR1 LAMTOR2 LAT2 LMO2 LTC4S LY86 MICOS10 MKNK1 MMD MPC2 MRC2 MYDGF NAA38 NCF1 NCK2 NDRG2 NDUFB2 NDUFC2 NICOL1 OLFML3 OTUD1 P2RY12 P2RY13 PADI2 PDPN PHPT1 PLAC8 PLD4 PLTP PPP1R14B PRDX4 PRELID1 PTGS1 RGS16 RNASE2 SCPEP1 SELPLG SERPINF1 SESN3 SLC2A5 SLCO2B1 SOCS6 SPCS1 SPP1 TCEAL3 TGFBR1 TMEM119 TMEM176B TMIGD3 TNFSF9 TOMM6 TREM2 UCP2 UQCR10 UQCRQ VSIG4 ZMAT3

Column: 41467_2023_42762_MOESM5_ESM.xlsx-Supp_Data_10-Unnamed_1
Caption: differentially expressed genes and visualized them with Uniform Manifold Approximation and Projection (UMAP) (Fig. **1**)  Supplementary Data 1-16
Genes (45): ADISSP ANAPC11 APOC2 APRT ATOX1 ATRAID BBLN C19orf53 CCDC85B CHMP2A COX7A2L DBNDD2 ETFB FIS1 FKBP8 IFI27L2 LAMTOR2 LSM3 MARCHF2 MDH2 MICOS13 MRPL41 MZT2B NAA38 NDUFA12 NDUFA3 NDUFB10 NDUFB5 NDUFB7 PGLS PHPT1 PKIB PRDX5 PRELID1 PSMB10 PSMB9 PSME2 RABAC1 SERPINF1 SMDT1 TECR TMEM219 TMEM230 TRAPPC1 VEGFB

Column: 41467_2023_42762_MOESM5_ESM.xlsx-Supp_Data_10-Unnamed_2
Caption: differentially expressed genes and visualized them with Uniform Manifold Approximation and Projection (UMAP) (Fig. **1**)  Supplementary Data 1-16
Genes (77): ACP5 ALDH1A1 AP1B1 AP2A2 ARL4C ATOX1 ATP1B1 BLVRB C2 CALM3 CCDC107 CD59 CD72 CFD CPM CREG1 CTSA CTSD CTSL CXCL3 DAB2 DNASE2 DNPH1 FAH FCHO2 FOLR2 FPR3 FUCA1 GM2A GNPDA1 GOLIM4 GPNMB GPR137B GPX3 GUSB GYPC IDH1 IQGAP2 KCNMA1 LAMP2 LGALS3 LGALS3BP LGMN LIPA LMNA LRP1 LY96 MCOLN1 MERTK MGLL MPP1 MRC1 MYO5A NPL NTAN1 NUPR1 PDE4DIP PLD3 PLTP PLXND1 PMP22 PPDPF RENBP SCARB2 SDC3 SDS SELENOP SLC15A3 SLC35F6 SLC40A1 STAB1 TCN2 TMEM176A TSPAN4 TXN VAT1 VEGFB

Column: 41467_2023_42762_MOESM5_ESM.xlsx-Supp_Data_10-Unnamed_3
Caption: differentially expressed genes and visualized them with Uniform Manifold Approximation and Projection (UMAP) (Fig. **1**)  Supplementary Data 1-16
Genes (57): ABHD5 ADM ADRB2 ARL4D ATF3 BAG3 C12orf57 CBX4 CDKN1C CITED2 CXCL8 DDIT4 DNAJA4 DNAJB1 EGR2 EGR3 EIF4A3 ERO1B FOS GADD45G H2AX H2BC18 HEXIM1 HSPA1A HSPA1B HSPA2 HSPA6 HSPB1 IER2 IER5 IER5L IFRD1 INTS6 JUN KLF2 KLF4 NEU1 NXF1 PIK3R3 PLK2 PMAIP1 POLR2A RGS2 RHOB SGK1 SLC38A2 SLC45A4 SOCS1 SOX4 SRSF7 TENT5A TLE4 TMEM107 TRA2B TSC22D3 TXNIP WDR74

Column: 41467_2023_42762_MOESM5_ESM.xlsx-Supp_Data_10-Unnamed_4
Caption: differentially expressed genes and visualized them with Uniform Manifold Approximation and Projection (UMAP) (Fig. **1**)  Supplementary Data 1-16
Genes (46): ABI2 ALAS1 ARID5A ATF5 B3GNT5 BTG3 CCL2 CD276 CH25H CHSY1 DNAJC2 HIC1 IL1A IL1RAP IPCEF1 IRAK2 ITGAX ITPRIP JMJD6 KMT5A LMNA MB21D2 METRNL NAB2 NEDD9 OTUD1 PIM3 PLAU PPARG PRXL2C RAB1A RAB20 RASGRP3 RGCC RGS16 RNF19A SIPA1L2 SOCS6 SPHK1 SPP1 SPRED1 SPRY2 TIPE3 TNFRSF12A TOB2 TREM1

Column: 41467_2023_42762_MOESM5_ESM.xlsx-Supp_Data_10-Unnamed_5
Caption: differentially expressed genes and visualized them with Uniform Manifold Approximation and Projection (UMAP) (Fig. **1**)  Supplementary Data 1-16
Genes (67): ABL2 ARL5B B3GNT5 BCL2A1 BIRC3 BTG3 CCL20 CCL3 CCL3L1 CCL4 CCL4L2 CCRL2 CFLAR COXFA4L3 CSRNP1 CXCL2 CXCL3 CXCL8 CYB5D1 DUSP2 EHD1 EIF4E ERN1 G0S2 GBP2 GEM GPR84 ICAM1 ICAM4 IL1A IL1B IL1RN INSIG1 KDM6B MAFF MAP2K3 NFKB1 NFKB2 NFKBIA NFKBIZ NLRP3 NRP2 OSM PDE4B PDE4DIP PDGFB PHLDA1 PLEK PMAIP1 PPP1R15A PPP1R15B PRDM1 PTGS2 RCAN1 RRAD SAV1 SOCS3 SOD2 TCHH TMEM107 TNF TNFAIP2 TNFAIP3 TNFAIP8 TRIB1 ZC3H12A ZNF267

Column: 41467_2023_42762_MOESM5_ESM.xlsx-Supp_Data_10-Unnamed_6
Caption: differentially expressed genes and visualized them with Uniform Manifold Approximation and Projection (UMAP) (Fig. **1**)  Supplementary Data 1-16
Genes (71): AQP9 AREG ATP1B3 BCAT1 BCL3 CD44 CD48 CD52 CD55 CD93 CHMP1B CLEC12A COXFA4L3 CRIP1 CSGALNACT2 CSTA CXCL2 CXCL3 DIAPH1 EMILIN2 EREG EZR FCN1 FGR FLNA FOSL2 G0S2 INSIG1 ISG20 JAML JARID2 JMY KYNU LCP1 LGALS3 LILRB2 LILRB3 LYZ MALT1 MXD1 NAF1 NAMPT NCF2 PDE4A PDE4B PRKCB PTPRE RALGAPA1 RARA RGS2 S100A10 S100A4 S100A6 S100A8 S100A9 SAMSN1 SERPINA1 SH3BP5 SIPA1L1 SLC16A10 SLC2A3 SLC7A5 STK17B TES THBD THBS1 TIMP1 TREM1 UPP1 VCAN VEGFA

Column: 41467_2023_42762_MOESM5_ESM.xlsx-Supp_Data_10-Unnamed_7
Caption: differentially expressed genes and visualized them with Uniform Manifold Approximation and Projection (UMAP) (Fig. **1**)  Supplementary Data 1-16
Genes (61): ADAM28 ANKRD44 ARGLU1 ARHGAP21 ATM BHLHE41 CREBRF CSGALNACT1 CTTNBP2 CTTNBP2NL DENND3 DST ELMO1 ENTPD1 FAM111A FCHSD2 FOXP1 FRMD4A GATAD1 GIMAP4 GPATCH2L GPRIN3 INPP5D ITPRIPL2 KANSL1 LPAR6 MARCHF1 MDM4 MIS18BP1 N4BP2L2 NAIP NFIA NKTR NRIP1 NSD1 P2RY13 PDK4 PHF3 PIK3R1 PKN2 PLCG2 POLR2J3 PRKAG2 PRKD3 RESF1 SESN1 SF1 SLC1A3 SLC8A1 SRGAP2 SRGAP2B SRGAP2C SSH2 STX16 STX7 TGFBR2 TRIM22 TRIM44 TUT4 TXNIP VPS13C

Column: 41467_2023_42762_MOESM5_ESM.xlsx-Supp_Data_12-Unnamed_3
Caption: differentially expressed genes and visualized them with Uniform Manifold Approximation and Projection (UMAP) (Fig. **1**)  Supplementary Data 1-16
Genes (158): ADGRE5 ADM AGRN ALCAM ANGPT1 ANGPT2 ANGPTL2 ANGPTL4 ANXA1 APP AREG BMP7 BMP8B C3 CADM1 CADM3 CCL14 CCL2 CCL5 CD46 CD6 CD69 CD99 CDH1 CDH2 CDH4 CDH5 CLDN11 CLEC2B CLEC2D CNTN1 COL1A1 COL1A2 COL4A1 COL4A2 COL4A3 COL4A4 COL6A1 COL6A2 COL6A3 COL9A3 CSF1 CSPG4 CX3CL1 CXCL12 CXCL2 CXCL8 DLL4 EDN1 EFNA1 EFNB1 EFNB2 ENTPD1 ESAM F11R FGF1 FGF2 FGF7 FN1 GAS6 GDF11 GDF15 GRN GZMA HBEGF HGF HLA-A HLA-B HLA-C HLA-DMA HLA-DMB HLA-DOA HLA-DPA1 HLA-DPB1 HLA-DQA1 HLA-DQA2 HLA-DQB1 HLA-DRA HLA-DRB1 HLA-DRB5 HLA-E HLA-F HSPG2 ICAM1 ICAM2 IGF1 IGF2 IL16 IL34 ITGB2 JAG1 JAG2 JAM2 JAM3 L1CAM LAMA2 LAMA3 LAMA4 LAMA5 LAMB1 LAMB2 LAMC1 LCK LGALS9 LIF LRRC4C MAG MDK MIF MPZ MPZL1 NAMPT NCAM1 NCAM2 NECTIN3 NEGR1 NRG1 OSM PDGFA PDGFB PDGFC PDGFD PECAM1 PGF POSTN PROS1 PSAP PTN PTPRM RELN SELL SELPLG SEMA3A SEMA3B SEMA3C SEMA3F SEMA3G SEMA4A SEMA4C SEMA4D SEMA6A SEMA6B SEMA7A SPP1 TGFA TGFB1 THBS1 THBS2 THY1 TNC TNF TNFSF12 TNFSF14 TNXB VEGFA VEGFB VEGFC VSIR

Column: 41467_2023_42762_MOESM5_ESM.xlsx-Supp_Data_12-Unnamed_4
Caption: differentially expressed genes and visualized them with Uniform Manifold Approximation and Projection (UMAP) (Fig. **1**)  Supplementary Data 1-16
Genes (113): ACKR1 ACKR3 ALCAM AXL C3AR1 CADM1 CADM3 CALCRL CD34 CD36 CD4 CD44 CD47 CD55 CD6 CD74 CD8A CD8B CD99 CDH1 CDH11 CDH2 CDH4 CDH5 CLDN11 CSF1R CX3CR1 CXCR4 DAG1 EDNRA EDNRB EGFR EPHA2 EPHA3 EPHA4 EPHB2 EPHB4 ERBB3 ERBB4 ESAM F11R F2R F2RL3 FGFR1 FLT1 FLT4 FPR1 GPR37L1 HAVCR2 ICAM1 ICAM2 IGF1R IGF2R IGSF11 INSR JAG1 JAM2 JAM3 KDR KLRB1 KLRC1 KLRC2 KLRK1 L1CAM LRP1 LTBR MAG MERTK MET MPZ MPZL1 NCAM1 NCAM2 NECTIN2 NEGR1 NOTCH1 NOTCH2 NOTCH3 NOTCH4 NRCAM NTNG1 NUCLEOLIN PARD3 PDGFRA PDGFRB PECAM1 PILRA PLXNA2 PLXNA4 PLXNB2 PLXNC1 PLXND1 PODXL PTPRC PTPRM PTPRZ1 SDC2 SDC3 SDC4 SELL SORT1 SPN SV2B SV2C TEK TGFBR2 TLR4 TMIGD3 TNFRSF12A TNFRSF14 TNFRSF1A TNFRSF1B TYRO3

Column: 41467_2023_42762_MOESM5_ESM.xlsx-Supp_Data_12-Unnamed_9
Caption: differentially expressed genes and visualized them with Uniform Manifold Approximation and Projection (UMAP) (Fig. **1**)  Supplementary Data 1-16
Genes (51): ADGRE5 AGRN ALCAM APP CALCR CD46 CD6 CD99 CDH1 CDH5 CHDH CRYGC CSPG4 EGF ENTPD1 ERBB2 ESAM F11R FN1 GRN HGF IGF1 IL16 ITGB2 L1CAM LCK LIFR MAG MIF MPZ NAMPT NCAM1 OSM PECAM1 PROS1 PSAP PTN PTPRM RELN RNASE2 SELL SELPLG SEMA3F SPP1 THBS1 THY1 TNF TNFSF12 TNFSF14 VEGFA VSIR

Column: 41467_2023_42762_MOESM5_ESM.xlsx-Supp_Data_15-Unnamed_15; 41467_2023_42762_MOESM6_ESM.xlsx-Fig_1d_Supp_Fig_2d-Clusters_res50_0; 41467_2023_42762_MOESM6_ESM.xlsx-Supp_Fig_2e-Unnamed_0
Caption: differentially expressed genes and visualized them with Uniform Manifold Approximation and Projection (UMAP) (Fig. **1**)  Supplementary Data 1-16
Genes (14): BBS9 C12orf57 C2 C3 C4A C5 C6 C7 C9 NUCLEOLIN PLAC8 POLR3H SUPT20H TBL1XR1

Column: 41467_2023_42762_MOESM6_ESM.xlsx-Fig_1e-Gene
Caption: Source Data
Genes (44): ACTA2 BANK1 CADM2 CD163 CD3E CD68 CD79A CD8A CHL1 CSF1R DCN EGFL7 ERBB4 FLT1 GNLY IGFBP5 IL7R ITGB8 KLRD1 KRT14 MKI67 MLIP MPZ MS4A7 MSR1 MYL9 NCAM1 NKG7 NOTCH3 NRXN1 PRF1 PRX PTPRB PTPRC S100B SCN7A SLPI SOX10 SPARCL1 TAGLN TOP2A TPSAB1 TPSB2 VWF

Column: 41467_2023_42762_MOESM6_ESM.xlsx-Fig_2c_Supp_Fig_3b-GSE39645_MyeSC
Caption: Source Data
Genes (80): ADAM23 ADAMTS9 ADAMTSL1 ADGRL3 ANK2 ANK3 ARHGEF26 BCAS1 BICD1 CADM2 CDH19 CEMIP2 CHL1 CLU COBLL1 CRYAB CTNNA3 DMD EHBP1 EPHA3 ERBB4 FBXL7 FGFBP2 FIGN FMN2 FRMD5 FSTL5 GALNT17 GATM GLDN GPM6B GRIN2B IL16 IL1RAPL1 ITGB8 KCNK12 KCNMB4 LGI4 LIMCH1 LRRTM3 LRRTM4 MBP MLIP MPZ MT3 NCAM1 NCAM2 NCMAP NEGR1 NEK1 NFASC NKAIN2 NKAIN3 NRCAM NRG1 NRXN1 NRXN3 PARD3B PCDH9 PDZD2 PLP1 PMP2 PMP22 PPP2R2B PRUNE2 PRX S100B SCN7A SECISBP2L SEMA5A SFRP1 SLC35F1 SLIT2 SORCS1 SPARC STARD13 TEAD1 VGLL3 XKR4 ZNF536

Column: 41467_2023_42762_MOESM6_ESM.xlsx-Fig_2d-Unnamed_0
Caption: Source Data
Genes (134): A2M AASS ADM AEBP1 ALDH1A1 ANKRD36C ATF3 ATP1A1 BCAS1 BST2 CCN3 CD74 CD99 CDH7 CEMIP2 CHPF CLDN19 COL20A1 COL8A1 COXFA4L2 CRLF1 DCBLD2 DDX17 DNAJA1 DNAJB1 EGR1 EMP1 F8 FAIM2 FBLN2 FGFBP2 FN1 FOS FOSB FTL GADD45B GAP43 GAPDH GDF15 GFRA2 GSN H2AZ1 HILPDA HLA-DMA HLA-DPA1 HLA-DPB1 HLA-DQA1 HLA-DQB1 HLA-DRA HLA-DRB1 HLA-DRB5 HSPA1A ID2 IER2 IER3 IFI27 IFI44L IFI6 IFIT1 IFIT2 IFIT3 IGFBP4 IGFBP5 IGFBP7 IKZF2 IL17B INTS6 IRF1 ISG15 ITIH5 JUN JUNB KCNK12 KLF4 LAMA2 LIMCH1 LMTK1 LOX LPL LY6D LY6E MAP1B MBP MDK MIF MLIP MPZ MT1X MX1 MX2 MYL9 N4BP2L2 NCAM1 NCMAP NEFL NGFR NRXN1 PARP14 PDLIM4 PLCG2 PMEPA1 PPP1R14A PRX PTGDS PTN RAMP1 RBP1 RNASE1 RSAD2 RUNX2 S100B SCN7A SERPINA3 SERPINE1 SERTAD1 SESN3 SFRP1 SLITRK5 SPP1 SVIP TFPI2 TGFBI THY1 TMSB10 TNFSF10 TPM2 TRIO UBE2S USP53 VEGFA VMP1 VPS13C WFDC2 WSB1

Column: 41467_2023_42762_MOESM6_ESM.xlsx-Fig_4i-Relevant_TFs_-_Gene_Integration_scRNA
Caption: Source Data
Genes (303): AHR ARID2 ARID3A ARID5A ARID5B ARNT ARNT2 ATF2 ATF3 ATF4 ATF5 ATF6 ATF7 ATOH8 BACH1 BACH2 BATF BATF3 BBX BCL11A BCL11B BCL6 BCL6B BHLHE40 BHLHE41 BPTF CBFB CDC5L CEBPA CEBPB CEBPD CEBPG CEBPZ CENPB CLOCK CPEB1 CREB1 CREB3 CREB3L2 CREB5 CREM CTCF CUX1 DDIT3 DLX2 DLX5 DNMT1 E2F3 EBF1 EGR1 EGR2 EGR3 EGR4 ELF1 ELF2 ELF3 ELK3 ELK4 ENO1 EP300 EPAS1 ERF ERG ESR1 ESRRG ETS1 ETS2 ETV1 ETV3 ETV5 ETV6 FLI1 FOS FOSB FOSL1 FOSL2 FOXC1 FOXC2 FOXD1 FOXJ1 FOXJ3 FOXK2 FOXN2 FOXN3 FOXO1 FOXO3 FOXP1 FOXP2 FOXS1 FUBP1 GATA2 GLI3 GLIS3 HAND2 HBP1 HDX HES1 HES4 HEY1 HEYL HHEX HIC1 HIF1A HIVEP1 HIVEP2 HIVEP3 HLF HLTF HLX HMBOX1 HMG20B HMGA1 HMGA2 HOXB2 ID1 ID2 ID3 ID4 IKZF1 IRF1 IRF2 IRF4 IRF7 IRF8 IRF9 JDP2 JUN JUNB JUND KDM2B KLF10 KLF12 KLF13 KLF15 KLF2 KLF3 KLF4 KLF5 KLF6 KLF7 KLF9 LCOR LEF1 LMO2 LYL1 MAF MAFB MAFF MAFG MAFK MAX MAZ MBD2 MECOM MECP2 MEF2A MEF2C MEF2D MEIS2 MEOX2 MGA MITF MLX MLXIP MSX1 MXI1 MYBL1 MYC NFAT5 NFATC1 NFATC2 NFATC3 NFE2L1 NFE2L2 NFE2L3 NFIA NFIB NFIC NFIL3 NFIX NFKB1 NFKB2 NFYC NPAS2 NPAS3 NR1D2 NR1H2 NR1H3 NR2C2 NR2F1 NR3C1 NR3C2 NR4A1 NR4A2 NR4A3 NR5A2 NR6A1 NRF1 PBX1 PBX3 PKNOX2 PLAG1 PLAGL1 POU2F1 POU2F2 POU3F1 PPARA PPARD PPARG PRDM1 PRDM16 PROX1 PRRX1 PURA RARA RARB RBPJ REL RELB REST RFX1 RFX2 RFX3 RFX7 RORA RORB RREB1 RUNX1 RUNX2 RUNX3 RXRA SIX1 SMAD1 SMAD2 SMAD3 SMAD4 SMAD5 SMAD9 SMARCC1 SMARCC2 SNAI1 SNAI2 SOX10 SOX17 SOX18 SOX4 SOX5 SOX6 SOX7 SOX8 SOX9 SP3 SP4 SPI1 SPIB SREBF1 SREBF2 STAT1 STAT2 STAT3 STAT4 STAT5B TAL1 TBX15 TBX18 TBX2 TCF12 TCF15 TCF4 TCF7L1 TCF7L2 TEAD1 TET1 TFCP2 TFDP2 TFEC TGIF1 THRA THRB TOPORS TP63 TWIST1 TWIST2 UBP1 USF2 VDR XBP1 YBX1 YY1 ZBTB1 ZBTB4 ZBTB7A ZBTB7C ZEB1 ZFHX3 ZFX ZHX1 ZIC1 ZKSCAN1 ZNF148 ZNF281 ZNF652 ZNF75D

Column: 41467_2023_42762_MOESM6_ESM.xlsx-Fig_4i-Relevant_TFs_-_Gene_Score_scATAC
Caption: Source Data
Genes (731): AHR AHRR AIRE ALX1 ALX3 ALX4 AR ARID2 ARID3A ARID3B ARID3C ARID5A ARID5B ARNT ARNT2 ARX ASCL1 ASCL2 ATF1 ATF2 ATF3 ATF4 ATF5 ATF6 ATF6B ATF7 ATOH1 ATOH7 ATOH8 BACH1 BACH2 BARHL1 BARHL2 BARX1 BARX2 BATF BATF3 BBX BCL11A BCL11B BCL6 BCL6B BHLHA15 BHLHE22 BHLHE23 BHLHE41 BMAL1 BPTF BRCA1 BSX CBFB CDC5L CDX1 CDX2 CDX4 CEBPA CEBPB CEBPD CEBPE CEBPG CEBPZ CENPB CIC CLOCK CPEB1 CREB1 CREB3 CREB3L1 CREB3L2 CREB3L3 CREB3L4 CREB5 CREM CRX CTCF CTCFL CUX1 CUX2 CXXC1 DBP DBX2 DDIT3 DLX1 DLX2 DLX3 DLX4 DLX5 DMBX1 DMRT1 DMRT2 DMRT3 DMRTA2 DMRTC2 DNMT1 DPRX DRGX DUX4 DUXA E2F1 E2F2 E2F3 E2F4 E2F5 E2F6 E2F7 E2F8 E4F1 EBF1 EGR1 EGR2 EGR3 EGR4 EHF ELF1 ELF2 ELF3 ELF4 ELF5 ELK1 ELK3 ELK4 EMX1 EMX2 EN1 EN2 EOMES EPAS1 ERF ERG ESR1 ESR2 ESRRA ESRRB ESRRG ESX1 ETS1 ETS2 ETV1 ETV2 ETV3 ETV4 ETV5 ETV6 ETV7 EVX2 FERD3L FEV FEZF2 FIGLA FLI1 FOS FOSB FOSL1 FOSL2 FOXA1 FOXA2 FOXA3 FOXB1 FOXB2 FOXC1 FOXD1 FOXD4 FOXD4L1 FOXD4L3 FOXD4L4 FOXD4L5 FOXD4L6 FOXE1 FOXE3 FOXF1 FOXF2 FOXG1 FOXH1 FOXI1 FOXI2 FOXJ1 FOXJ2 FOXJ3 FOXK1 FOXK2 FOXL1 FOXL2 FOXM1 FOXN2 FOXN3 FOXO1 FOXO3 FOXO4 FOXO6 FOXP1 FOXP2 FOXP3 FOXQ1 FOXS1 FUBP1 GABPA GATA1 GATA2 GATA3 GATA4 GATA5 GBX1 GBX2 GCM1 GCM2 GFI1 GFI1B GLI1 GLI2 GLI3 GLIS1 GLIS2 GLIS3 GMEB1 GMEB2 GRHL1 GSC GSC2 GSX1 GSX2 HAND1 HAND2 HBP1 HDX HES1 HES2 HES4 HES5 HES7 HESX1 HEY1 HEY2 HEYL HHEX HIC1 HIC2 HINFP HIVEP1 HIVEP2 HIVEP3 HLF HLX HMBOX1 HMG20B HMGA1 HMGA2 HMX1 HMX2 HMX3 HNF1B HNF4A HNF4G HOMEZ HOXA1 HOXA13 HOXA2 HOXA3 HOXA4 HOXA5 HOXA6 HOXA7 HOXA9 HOXB1 HOXB13 HOXB2 HOXB3 HOXB4 HOXB5 HOXB6 HOXB7 HOXB8 HOXB9 HOXC10 HOXC11 HOXC12 HOXC13 HOXC5 HOXC6 HOXC8 HOXC9 HOXD1 HOXD10 HOXD11 HOXD12 HOXD13 HOXD3 HOXD4 HOXD8 HOXD9 HSF1 HSF2 HSF4 ID1 ID2 ID3 ID4 IKZF1 IKZF4 INSM1 IRF1 IRF2 IRF3 IRF4 IRF5 IRF6 IRF7 IRF8 IRF9 IRX1 IRX2 IRX3 IRX4 IRX5 IRX6 ISL1 ISL2 ISX JDP2 JUN JUNB JUND KDM2B KLF1 KLF10 KLF11 KLF12 KLF13 KLF14 KLF15 KLF16 KLF2 KLF4 KLF5 KLF6 KLF7 KLF8 KLF9 LBX1 LCOR LHX1 LHX2 LHX3 LHX4 LHX6 LHX8 LHX9 LIN54 LMO2 LMX1A LMX1B LYL1 MAF MAFB MAFF MAFG MAFK MAX MAZ MBD2 MECOM MECP2 MEF2A MEF2B MEF2C MEF2D MEIS2 MEIS3 MEOX1 MEOX2 MESP1 MESP2 MGA MITF MIXL1 MLX MLXIP MLXIPL MNT MNX1 MSC MSX1 MSX2 MTF1 MXI1 MYB MYBL1 MYBL2 MYC MYCN MYF5 MYF6 MYOD1 MYOG MYPOP NAIF1 NANOG NEUROD1 NEUROD2 NEUROD4 NEUROD6 NEUROG1 NEUROG2 NEUROG3 NFAT5 NFATC1 NFATC2 NFATC3 NFATC4 NFE2 NFE2L1 NFE2L2 NFE2L3 NFIB NFIC NFIL3 NFIX NFKB1 NFKB2 NFYA NFYB NFYC NHLH1 NHLH2 NOBOX NOTO NPAS1 NPAS2 NPAS3 NPAS4 NR0B1 NR1D1 NR1D2 NR1H2 NR1H3 NR1H4 NR1I2 NR1I3 NR2C1 NR2C2 NR2E1 NR2E3 NR2F1 NR2F6 NR3C1 NR3C2 NR4A1 NR4A2 NR4A3 NR5A1 NR5A2 NR6A1 NRF1 NRL OLIG1 OLIG2 OLIG3 ONECUT1 ONECUT2 ONECUT3 OSR1 OSR2 OTP OTX1 OTX2 PATZ1 PAX1 PAX2 PAX3 PAX4 PAX5 PAX7 PAX9 PBX1 PBX2 PBX3 PBX4 PDX1 PHOX2A PHOX2B PITX1 PITX2 PITX3 PKNOX1 PKNOX2 PLAG1 PLAGL1 POU1F1 POU2F1 POU2F2 POU2F3 POU3F1 POU3F2 POU3F3 POU3F4 POU4F1 POU4F2 POU4F3 POU5F1 POU6F1 POU6F2 PPARA PPARD PPARG PRDM1 PRDM16 PRDM4 PROP1 PROX1 PRRX1 PRRX2 PTF1A PURA RARA RARB RARG RAX RAX2 RBPJ REL RELA RELB REST RFX1 RFX2 RFX4 RFX5 RFX6 RFX7 RFX8 RHOXF1 RORA RORB RORC RREB1 RUNX1 RUNX2 RUNX3 RXRA RXRB RXRG SCRT1 SCRT2 SHOX2 SIM1 SIM2 SIX1 SIX2 SIX3 SIX4 SIX5 SIX6 SMAD2 SMAD3 SMAD4 SMAD5 SMAD9 SMARCC1 SMARCC2 SNAI1 SNAI2 SNAI3 SOHLH2 SOX10 SOX11 SOX12 SOX13 SOX14 SOX15 SOX17 SOX18 SOX21 SOX3 SOX30 SOX4 SOX6 SOX7 SOX8 SOX9 SP1 SP2 SP3 SP4 SP5 SP6 SP7 SP8 SP9 SPDEF SPI1 SPIB SPIC SPZ1 SREBF1 SREBF2 SRF STAT1 STAT2 STAT3 STAT4 STAT5A STAT5B STAT6 TAL1 TAL2 TBP TBPL2 TBR1 TBX1 TBX10 TBX15 TBX19 TBX20 TBX21 TBX22 TBX3 TBX4 TBX5 TCF12 TCF15 TCF21 TCF23 TCF3 TCF4 TCF7 TCF7L1 TCF7L2 TCFL5 TEAD1 TEAD3 TEAD4 TEF TERF2 TET1 TFAP2B TFAP2C TFAP2D TFAP2E TFAP4 TFCP2 TFCP2L1 TFDP1 TFDP2 TFDP3 TFE3 TFEB TFEC TGIF1 TGIF2-RAB5IF TGIF2LX THAP1 THRA THRB TLX1 TLX2 TLX3 TOPORS TP53 TP63 TP73 TWIST1 TWIST2 UBP1 UNCX USF1 USF2 VAX1 VAX2 VDR VENTX VSX1 VSX2 VTN WT1 XBP1 YBX1 YBX2 YY1 YY2 ZBTB1 ZBTB12 ZBTB3 ZBTB33 ZBTB4 ZBTB42 ZBTB47 ZBTB49 ZBTB6 ZBTB7A ZBTB7B ZBTB7C ZFHX2 ZFHX3 ZFP42 ZHX1 ZIC1 ZIC2 ZIC3 ZIC4 ZIC5 ZKSCAN1 ZKSCAN3 ZKSCAN4 ZNF143 ZNF148 ZNF202 ZNF219 ZNF232 ZNF263 ZNF274 ZNF281 ZNF282 ZNF32 ZNF333 ZNF35 ZNF354C ZNF384 ZNF410 ZNF423 ZNF524 ZNF589 ZNF652 ZNF683 ZNF691 ZNF713 ZNF740 ZNF75A ZNF75D ZNF76 ZNF784 ZSCAN10 ZSCAN4

Column: 41467_2023_42762_MOESM6_ESM.xlsx-Fig_5b-Unnamed_0
Caption: Source Data
Genes (17): AXL CD4 CSF1 CSF1R CSF2RA CSF3R FCGR1A IL16 IL34 ITGAM ITGAX MERTK PROS1 PTN RYR1 THBS1 TNC

Column: 41467_2023_42762_MOESM6_ESM.xlsx-Fig_5c-gene; 41467_2023_42762_MOESM6_ESM.xlsx-Supp_Fig_7d-Unnamed_0
Caption: Source Data
Genes (7): CSF1 IL16 IL34 PROS1 PTN THBS1 TNC

Column: 41467_2023_42762_MOESM6_ESM.xlsx-Supp_Fig_2g-Unnamed_0
Caption: Source Data
Genes (1210): A4GALT A4GNT AADACL3 AADAT AARD ABCA4 ABCC9 ACCSL ACOX3 ACR ACRBP ACSS3 ACTBL2 ACTRT2 ADAM23 ADAM33 ADAM7 ADAMTS1 ADAMTS14 ADAMTS15 ADAMTS16 ADAMTS7 ADAMTS9 ADAP2 ADGRA2 ADGRE2 ADGRF5 ADGRG3 ADGRL3 ADGRL4 ADH1B ADM5 ADPRH AFAP1 AFAP1L1 AFAP1L2 AIF1L AKAP12 ALDH1A1 ALOX15B ALOX5 ALPL AMOTL2 ANGPT2 ANGPTL8 ANKRD18A ANKRD2 ANKRD45 ANKRD65 ANKRD66 ANPEP APBA2 APLNR APOBEC3A APOBEC3G APOBEC3H APOC2 APOC4 APOE AQP1 AQP7 AQP9 ARGFX ARHGAP22 ARHGAP23 ARHGAP29 ARHGAP42 ARHGAP44 ARHGEF16 ARHGEF17 ARHGEF25 ARHGEF26 ARK2C ARMS2 ARRDC5 ARSI ART4 ASB11 ASGR2 ATP6V0A4 AXIN1 AZGP1 B3GNT7 B3GNT9 B4GALNT4 B4GALT6 BACE2 BASP1 BCAR1 BCL11A BCL11B BCL2A1 BCL6B BDKRB1 BDKRB2 BHLHE22 BHMT2 BIN3 BLNK BMP4 BMP5 BMP7 BMP8A BOK BPIFB3 BRDT BTD BTNL2 BTNL9 C11orf96 C14orf132 C16orf82 C19orf18 C1QA C1QB C1QC C1QTNF1 C1QTNF5 C1orf198 C1orf226 C20orf141 C20orf204 C2CD4B C2CD4D C2orf72 C3AR1 C5AR1 C5AR2 C7 C8orf48 C8orf74 C8orf89 CACNA1C CALCRL CALD1 CALHM6 CALML3 CAMK4 CAMP CAPN9 CAPSL CARMIL2 CASP14 CASQ2 CATIP CAV1 CAV3 CAVIN2 CAVIN3 CCDC89 CCL14 CCL20 CCL25 CCL3 CCL3L3 CCL4L2 CCL5 CCM2L CCN1 CCN2 CCN5 CCNI2 CCNJL CCR4 CCR9 CCRL2 CD160 CD163 CD1C CD2 CD200 CD22 CD247 CD300C CD300E CD300LB CD300LD CD302 CD3D CD3G CD40LG CD79A CD80 CD86 CD8A CD8B CD96 CDA CDH11 CDH19 CDH2 CDH4 CDH5 CDH6 CDK5RAP1 CDRT4 CELA3B CEMIP CEP290 CFAP276 CHIA CHL1 CHRNA6 CHRNG CHST15 CIMAP1D CIMAP2 CIMIP2C CIMIP6 CLDN1 CLDN17 CLDN5 CLEC14A CLEC17A CLEC19A CLEC2D CLEC5A CLEC6A CLEC7A CLEC9A CLIC3 CLU CLXN CMTM5 CNN3 CNTNAP3B COBL COBLL1 COL10A1 COL11A1 COL12A1 COL1A2 COL3A1 COL4A1 COL5A2 COL5A3 COL6A1 COL6A2 COL8A1 COLQ COX6A2 COX7A1 COXFA4L3 CPA2 CPA4 CPA5 CPSF4L CRIP2 CRISPLD2 CRTAC1 CRYGN CSDC2 CSF1R CSF2RB CSRNP3 CST11 CST7 CT47A7 CTSE CTSZ CTXN1 CTXN3 CX3CL1 CXCL16 CXCL8 CXCR3 CXCR6 CYB5R2 CYBB CYFIP2 CYP11B2 CYP2D6 CYP3A43 CYP3A7 CYP4A11 CYP4F11 CYP4X1 CYP7B1 D2HGDH DAAM2 DAB2 DAD1 DAPK1 DCANP1 DCLK1 DCN DDAH1 DDIT4L DDR2 DEFB124 DEPP1 DHRS9 DIPK1B DKK3 DKKL1 DLC1 DLL4 DOCK6 DRD3 DSC2 DTX3 EAPP EBF1 EBI3 ECSCR EDDM3A EDN2 EDN3 EDNRA EFS EGFL7 EGFL8 EGFR EHD2 ELANE EMP1 ENTPD2 EPHA3 EPHA5 ERG ERP27 ETNPPL EVA1A EVA1C EVC EVC2 EXOC3L2 EZHIP F11 F2 F2R F2RL2 F2RL3 FA2H FABP1 FAM107A FAM110C FAM133A FAM13C FAM162B FAM167B FAM177B FAM180A FAM180B FAM217A FAM237A FASLG FAT1 FAT4 FBLN5 FBLN7 FBP1 FCAMR FCER1G FCN2 FCRL6 FEZ1 FFAR1 FFAR4 FGB FGD5 FGF1 FGF10 FGF2 FGFBP2 FGL2 FHL2 FIBIN FIGN FILIP1 FLRT3 FLT3 FLT4 FMO2 FNDC9 FOLR2 FOXC1 FOXC2 FOXD3 FOXL1 FOXS1 FPR1 FPR2 FPR3 FREM2 FRMD5 FRZB FSD1 FUT1 FXYD1 FXYD3 FYCO1 FYN FZD10 G0S2 GAB4 GABRD GABRE GAL3ST1 GAPT GARIN3 GATA3 GBP5 GCNA GCNT4 GFRA1 GGT5 GHRH GIMD1 GIPC3 GJA1 GLB1L GLIS3 GLUD2 GML GNG11 GNG12 GOLGA8J GPC1 GPHB5 GPM6A GPM6B GPR148 GPR15 GPR152 GPR17 GPR171 GPR174 GPR25 GPR26 GPR33 GPR37L1 GPR4 GPR68 GPR83 GPRC5B GPSM1 GPX6 GRAP2 GRB10 GRB14 GREM2 GRIN2B GRIP2 GUCA2A GULP1 GZMA GZMB GZMH GZMK GZMM HAMP HAS1 HAS2 HCAR1 HCAR2 HCAR3 HCK HDC HDGFL1 HDGFL3 HEMGN HEPACAM HEYL HFM1 HIF3A HK3 HKDC1 HLA-DRA HMOX1 HOXB1 HPDL HPR HSH2D HSPA12A HSPB2 HSPB8 HSPG2 ICOS ID4 IFI27 IFI30 IFITM1 IFITM5 IFNA14 IFNG IFNL1 IGF2BP2 IGFBP3 IGFBP4 IGFBP7 IGLL1 IGSF11 IGSF23 IGSF9B IKZF3 IL11 IL17A IL17B IL17RB IL1A IL1B IL1RN IL2 IL21R IL23R IL25 IL2RB IL33 IL34 IL36A IL38 IL4 IL7R ILDR1 INAVA INSC IP6K3 IRF5 IRX2 IRX3 ISLR ISM1 ITGA10 ITGAE ITGAX ITGB8 ITIH6 ITK IZUMO1 JAKMIP1 JCAD KANK4 KCNE4 KCNJ2 KCNJ8 KCNMB1 KCNN2 KCTD1 KCTD14 KDR KERA KIAA1671 KIAA1755 KIF25 KIR2DL1 KIR2DL4 KIR2DS4 KIR3DL1 KIR3DS1 KLF12 KLF15 KLHDC4 KLHL29 KLHL38 KLHL40 KLRB1 KLRC1 KLRC2 KLRC3 KLRC4-KLRK1 KLRD1 KLRF1 KLRK1 KMO KNCN KNOP1 KRT2 KRT33A KRT34 KRT36 KRT6A KRT71 KRT72 KRT73 KRT74 KRT81 KRT82 KRT83 KRT84 KRT85 KRT86 KRTAP10-2 KRTAP10-9 KRTAP12-3 KRTAP12-4 KRTAP15-1 KRTAP16-1 KRTAP17-1 KRTAP2-2 KRTAP2-3 KRTAP29-1 KRTAP4-2 KRTAP5-7 LAIR1 LAMA1 LAMA5 LAMB1 LAMC1 LAMC2 LARP6 LAT LAX1 LCK LCN1 LCN10 LCN2 LCN6 LCN8 LDB2 LDOC1 LGALS2 LGI4 LHFPL6 LILRA1 LILRA2 LILRA4 LILRA5 LILRA6 LILRB1 LILRB2 LILRB4 LILRB5 LIMS2 LIPN LMOD1 LOX LRATD1 LRCOL1 LRG1 LRIG3 LRRC14B LRRC25 LRRN4CL LUM LURAP1L LY6G6C LY9 LYN LYVE1 LZTFL1 MAB21L4 MACC1 MAL MALL MANBAL MAP1B MAP2K2 MATK MATN2 MBOAT4 MCAM MCTP2 MEDAG MEFV MEOX2 MEPE MET MEX3A MGAM MGP MILR1 MINDY4 MLIP MLXIPL MMP12 MMP16 MMP23B MMP8 MOB2 MPEG1 MPIG6B MRAP MRGPRF MS4A14 MS4A4A MS4A6A MS4A6E MS4A7 MSC MSI1 MSTN MT1B MT1F MT1M MTSS2 MUC4 MYBPH MYCT1 MYL7 MYOD1 MYPN MYT1 N4BP3 NAP1L3 NCF2 NCR1 NEBL NEFL NEIL1 NFASC NFATC4 NFIB NGF NID2 NIM1K NIPSNAP3B NKG7 NKX2-1 NKX6-2 NLRC4 NLRP12 NLRP14 NLRP3 NMUR1 NOSTRIN NOVA2 NPDC1 NPIPB3 NPNT NPTX2 NR2F1 NR2F2 NRIP2 NRN1L NRXN1 NT5C1A NT5E NTMT2 NTRK1 NTRK2 NUMBL OLFM1 OLFML1 OLR1 OMP OPN1SW OR10A6 OR10H5 OR10S1 OR11G2 OR1J2 OR1L1 OR2B11 OR2Z1 OR4D10 OR4F15 OR4F21 OR4F6 OR4K13 OR4N5 OR4X2 OR51A2 OR52K1 OR52N4 OR56A3 OR56B1 OR5B3 OR5K1 OR5P3 OR6B2 OR6B3 OR6T1 OR7C1 ORM2 OSBPL5 OSM OSMR OTOR OXTR P2RX2 P2RY12 P2RY6 PABPC4L PABPC5 PADI1 PADI2 PALMD PAMR1 PAPOLB PAPPA PARVA PAWR PBX4 PCARE PCDH10 PCDH17 PCDH18 PCDHA11 PCDHA12 PCDHA13 PCDHAC2 PCDHB1 PCDHB16 PCDHB3 PCDHB9 PCP4 PDE10A PDE6H PDLIM1 PDLIM4 PDZD2 PDZK1 PEAR1 PEG3 PGGHG PHLDA3 PHLDB2 PHYHIP PILRA PIP5K1C PKIA PKN3 PLA2G2C PLA2G3 PLA2G7 PLAAT4 PLAU PLCE1 PLEK PLEKHF1 PLEKHG4B PLIN1 PLIN5 PLP1 PLSCR4 PLXNB3 PMP2 PMP22 PODN PODXL POLR2F PON1 POTEH POU2AF3 POU3F2 PPIAL4A PPIC PPIP5K1 PPP1R16B PPP2R1B PRAMEF12 PRAMEF15 PRAMEF5 PRB1 PRDM16 PRELP PRF1 PRICKLE2 PRIMA1 PRKCQ PROB1 PROCR PRODH PROP1 PRR23C PRR29 PRR4 PRRG3 PRRX1 PRSS1 PRSS23 PRSS54 PRSS8 PSAPL1 PSG1 PTGDR PTHLH PTPRB PTPRZ1 PVRIG PXDN PYHIN1 QRFPR R3HDM4 RAB27B RAB39A RABL2A RADX RAET1E RAI14 RARRES2 RASGRP1 RASL12 RASSF10 RBL2 RBM47 RBP1 RBP4 RBPMS RDH8 REM1 RETN RETNLB RFPL3 RFPL4B RFTN2 RGR RHEX RHO RHOJ RINL RLN1 RNASE8 RND3 RNF144B RNF175 RNF222 RP1L1 RPS21 RPTN RTKN RTL1 RTP5 RUBCNL RUNX1T1 S100A12 S100A14 S100A16 S100A9 S100P S1PR1 S1PR3 S1PR5 SAMD3 SAMD5 SAP30BP SBK3 SBSN SBSPON SCARA3 SCIN SCN7A SCN9A SCT SCUBE1 SDR42E1 SDS SDSL SELE SEMA3C SEMA3F SEMA3G SEMA6A SEMA6B SERPINA1 SERPINA12 SERPINA3 SERPINA5 SERPING1 SERTAD4 SFRP1 SFRP5 SH2D1A SH2D1B SH2D2A SH3BGRL2 SH3D19 SHANK3 SHISA2 SHROOM3 SHROOM4 SIGLEC10 SIGLEC11 SIGLEC12 SIGLEC14 SIGLEC5 SIGLEC7 SIGLEC8 SIGLEC9 SIRPA SIRPB2 SIRPD SIRPG SIX2 SIX5 SIX6 SLA2 SLAMF9 SLC10A6 SLC15A3 SLC16A12 SLC17A3 SLC1A1 SLC1A3 SLC22A17 SLC22A3 SLC23A1 SLC24A5 SLC25A18 SLC25A38 SLC25A48 SLC26A7 SLC27A2 SLC2A5 SLC35F1 SLC35G5 SLC37A2 SLC43A2 SLC7A13 SLC7A7 SLC8A1 SLCO2A1 SLCO2B1 SLFN12L SLIT2 SLITRK2 SLITRK5 SMCO4 SMIM5 SMR3B SMTNL1 SMYD1 SNCG SNRNP200 SOCS6 SOD3 SOX1 SOX10 SOX13 SOX17 SOX18 SOX2 SOX9 SPAAR SPACDR SPANXC SPARCL1 SPATA19 SPATA31D4 SPATA9 SPATC1 SPATC1L SPEF2 SPI1 SPMAP2 SPMIP5 SPO11 SPOCK2 SPP2 SPRR1B SPRR2D SPRR3 SPRY4 SSTR3 ST14 ST3GAL4 STAC3 STAT4 STC1 STC2 STK16 STOML3 STON1 STRA6 SULT4A1 SYBU SYCP3 SYDE1 SYN3 SYNPO SYT6 SYTL2 TAAR2 TAF1C TAFA5 TAGLN TAS2R30 TASL TBX18 TBX2 TBX21 TBXA2R TC2N TCEA2 TCEAL7 TCEAL9 TCF15 TCIM TDRD9 TEAD1 TEAD2 TEAD4 TEKT3 TGFBR3 TGM3 THBD THBS1 THBS2 THEMIS THEMIS2 THSD1 TIE1 TIGIT TIMP3 TINAGL1 TJP1 TLCD5 TLR4 TLR7 TLR8 TM4SF1 TM4SF18 TM4SF19 TM4SF5 TMC3 TMEM100 TMEM125 TMEM190 TMEM200A TMEM200B TMEM204 TMEM239 TMEM278 TMEM47 TMEM52B TMEM82 TMEM98 TMIGD2 TMPRSS3 TMPRSS5 TMPRSS6 TMT1B TMTC1 TNFAIP2 TNFRSF21 TNFRSF25 TNFRSF6B TNK1 TNS4 TNXB TPBG TPO TRAT1 TREM1 TREM2 TREML4 TRGC1 TRIM28 TRIM47 TRIML1 TRPC4 TRPV3 TRPV5 TSGA10IP TSPAN2 TSPAN9 TSPYL6 TSSK4 TTC22 TTYH1 TUBA4B TUBB1 TUBB2B TUBB3 TVP23C-CDRT4 TWIST1 TXK TXNRD3 TYROBP UBASH3A UCHL1 UCP3 UGT1A6 UGT8 UNC5C UPB1 USP18 USP20 VAC14 VANGL1 VASN VCAM1 VGLL3 VIPR2 VNN1 VPS16 VWA1 WFIKKN1 WLS WNT10A WNT9A WTIP WWTR1 XKRX ZAP70 ZBED2 ZBTB11 ZFHX3 ZIC1 ZIC4 ZIM2 ZMYND15 ZNF154 ZNF214 ZNF382 ZNF415 ZNF483 ZNF521 ZNF534 ZNF536 ZNF667 ZNF683 ZNF710 ZNF80 ZNF829 ZNF831 ZNF853 ZP1 ZPBP2
